Paper: PMC11748002
Gene lists read by software from the paper's tables and supplementary files (Rummagene). Names were converted to human gene symbols, whatever the organism studied; row order is not kept.

Column: uxae127_suppl_supplementary_materials.docx-3-Gene_Name
Genes (15): ELOVL4, HADHA, IFI27, IFI44, IFI44L, IFI6, ISG15, KLRB1, LAMP3, OAS3, OTOF, PLCB1, RSAD2, USP18, WNT11
